Paper: PMC11213103 (part 2 of 2)
Source: Rummagene, which extracts columns of genes from supplementary tables. Genes are given as human symbols even where the study used another organism, and not in the table's order.

Column: media-2.xlsx-ST7-Supplementary_Table_7_Summary_statistics_of_DAPs_in_the_ADNI_cohort_validation_cohort
Genes (1093): PLXDC2, LCAT, APOM, CD200, CCL23, F2, TACSTD2, ITIH5, COL6A3, WFDC1, MSR1, FGF23, HSPB6, KAZALD1, TAX1BP1, CRKL, BCAN, F11, ADAM23, F10, MFGE8, FOLR1, NIT2, LCP1, CDON, LGALS9, PGA4, DAG1, SPOCK1, GPC1, FCAR, CD83, DLK1, LGALS7, KHK, IL13RA1, BMP6, CXCL11, CD8A, CDH6, SGSH, SNAP23, CFD, L1CAM, NT5E, HMOX2, PON1, CR2, SUMF2, ENTPD6, FLRT2, ESAM, KITLG, CD58, FGFBP3, FABP5, ADAM9, FGFR2, NCR3LG1, HMOX1, BST1, NECTIN4, ANGPTL1, VWC2, BAMBI, IL7R, CNTN4, CCDC80, PSME1, CR1, TIMP4, CAPG, CANT1, GH1, IL22, DUT, TNFRSF6B, GUSB, GAD1, GSTA1, CPB2, NELL2, TNFRSF10B, TCN1, CPB1, OXT, PDGFRA, CDCP1, VWA1, STX1B, DDT, ADGRE5, EFEMP1, LPL, ERMAP, CNTNAP2, ADAMTS15, LILRA3, ASRGL1, TGFB2, APOC1, TFRC, GBP1, GFAP, CACYBP, APOF, ADAMTS4, IGFBP7, APCS, SEMA7A, SERPINA3, HSPA1A, TGFBR3, HS6ST1, IFNAR1, PRSS8, IL36R, RSPO3, EPHB4, C1RL, CKMT1A, ART3, ST6GAL1, CST7, FLT3, PNLIP, PPIB, OMP, CLUL1, AMY2A, IL18, CD209, GZMA, MRC1, CD248, CPA2, AOC3, VWC2L, IL19, PNLIPRP2, TMPRSS5, LILRB4, EHBP1, CA3, HSPA2, PODXL2, BTD, EDA2R, TPP1, ICAM2, EPHA10, TNFRSF17, ASGR2, SCARF1, KLK15, HSPG2, HAVCR2, MAN1A2, PGLYRP1, SCARA5, OLR1, SEMA4D, GCHFR, NUDC, GDF15, RWDD1, ROBO2, NRGN, MYOM3, HIP1R, VIT, CLSTN2, INHBB, CHGA, LCN2, ANXA4, SIGLEC5, AGER, CALB1, OSMR, VEGFD, RNASE10, UROD, A1BG, COQ7, NPTX1, HARS1, ST13, MYL3, TNFRSF8, SPP1, MYDGF, GRIK2, NTRK2, HYAL1, CSF2RA, NID2, SEMA4C, EDIL3, LGALS8, AFM, BTC, DCN, LGALS1, SEZ6L2, RARRES2, EPHA2, LGALS3, GP1BA, DDC, PGF, PRL, CDH2, PRTN3, SORCS2, PTGR1, COL28A1, CRIP2, IL1RAP, DBNL, IL10RB, CA9, DCTPP1, ADGRG1, TXLNA, RETN, CRIM1, ATOX1, PEAR1, LILRB1, DPP6, LRIG1, CD33, SERPING1, LACTB2, MMP1, ICAM5, PLXNB2, COMP, NXPH1, TNFRSF9, GC, CD48, CREG1, FABP1, CPQ, FASLG, PRTG, GAS6, C1QL2, PVR, POSTN, CD22, ENO1, BLVRB, FCGR3B, MAP2K1, DRAXIN, SPINT1, ADAM12, GHRL, ENPP7, GGH, PDCD5, CFI, CCL18, PTP4A3, ITGA5, CNDP1, ANXA2, SIRPA, TNXB, CCN1, DFFA, HRG, BCAM, ACY3, PCBD1, CTSV, S100A13, SIAE, TNFRSF1B, PCDH17, SOD2, MB, RTN4R, VEGFA, GALNT2, PTN, SOST, CLEC7A, ROR1, BCHE, SELPLG, ADGRD1, APP, ADGRG2, CCL24, NDST1, SIGLEC7, CRELD1, CHRDL2, SPON2, CTSH, RNASE3, PLA2G1B, SIRPB1, NRCAM, WIF1, LAIR2, SELP, ITM2A, LAMA4, SMOC1, EDAR, SELL, EPS8L2, OGN, CFHR4, ADA2, CFHR5, FURIN, NUDT5, CD163, PDIA4, KLKB1, TEK, CD274, CEACAM16, SERPINA11, TLR1, FOLR3, HGFAC, SLITRK6, SIGLEC1, WFIKKN1, CXCL3, KLK13, IL34, EDN1, OMG, C7, CA12, CHCHD10, CPLX2, IL18BP, SIRT2, BTN3A2, LY9, CTSO, CD55, SIGLEC9, DKK1, CSPG4, NOTCH2, DDR1, IGLON5, TLR3, FCN2, ERBB4, HEPH, PROS1, SFTPD, TRIAP1, PEBP1, PPP3R1, FAM3B, WWP2, ANPEP, PCDH1, SORD, HYOU1, OGFR, VSIG4, TNFRSF4, IL1R1, C9, TP53I3, VASN, LY6D, CPE, SFRP1, PPCDC, RNASE6, FGFR4, CSF1, DLL1, PLAU, GLA, BMPER, ACP6, ENPP2, CNTN2, AHCY, OSCAR, MMP8, IGFBP4, DNPEP, ICAM3, PI3, XG, PLTP, EFCAB14, SERPINI2, CD46, CLEC1A, PYDC1, MET, TNFRSF11A, APOA1, SERPINA12, MSLN, IGFBPL1, NECTIN2, ITGB5, LEPR, ASAH1, SORT1, KLRB1, CD14, SPACA5, CD177, CRH, MILR1, SCN4B, CASP3, BGLAP, COL3A1, STAMBP, VCAN, CFC1, VEGFC, SPINK2, IL12B, KIT, DNPH1, CALY, EGF, CD300A, EFNA1, CTSB, LILRA2, MYOC, IL15, CCL19, MARS1, EPHB6, DNM1, KRT18, CETN3, CNTN5, TNFRSF10A, CCL21, IL17D, FRZB, ALDH1A1, HSPB1, CCN2, IL6R, LRTM2, CRISP3, MANF, C3, SMPD1, CCL17, SERPINF2, CTSE, CTRC, CHI3L1, SNCG, RET, CXADR, SCN2B, TMEM25, FETUB, FXN, BLMH, NEO1, PCDH9, MEPE, CHIT1, ACP5, KIRREL2, KLK11, SCLY, ERBB2, FAM171B, SERPINE1, DSG2, MANSC1, NECTIN1, CXCL9, SERPIND1, TNFRSF12A, C5, CKAP4, CD109, CST5, COL2A1, CX3CL1, FUT8, PRG3, CFHR2, ABL1, METAP2, APOH, DKKL1, ICOSLG, ADAM22, FKBP5, PIK3IP1, STC1, GAL, WFDC2, KLK4, SPART, MATN2, ENO2, PCOLCE, NSFL1C, GFRA3, ROBO1, CLSTN1, ANGPTL3, THBS4, MNDA, AMY1A, IFNLR1, CD5, BTN2A1, CD80, DSG3, IL17RB, TNFRSF13C, NRP1, DPP10, THOP1, PRSS2, CBLIF, CLEC4M, ITGB2, LIFR, CTSC, VNN2, CRISP2, ARSB, PIGR, CGREF1, IL5RA, CNTN1, DLG4, IL1R2, IGSF3, FGL1, VSNL1, VWF, FABP2, TNFRSF13B, TGFB1, SERPINC1, FIS1, PTH1R, REG4, ERBB3, IFNW1, ATP5IF1, CRYBB1, F13B, LECT2, PLPBP, SV2A, IGFBP2, CPA1, ADGRF5, SLITRK2, MDK, SERPINA1, SPARC, PLG, DDAH1, MIA, HS6ST2, PDCD6, ADGRB3, BST2, CD300LG, QSOX1, PTGDS, TREM2, CCL16, CA2, CD244, APEX1, RNASE4, CNP, FAM20A, SERPINF1, CBLN4, APOE, SFRP4, PLXDC1, MZB1, CD69, NRP2, FUT3, PRKAR2A, LDLR, SAA4, NPY, FOLR2, GPI, CFB, REN, ICAM1, FN1, APOL1, CTHRC1, CCL22, TNFSF12, VCAM1, TXNRD1, VTA1, FLT4, PLSCR3, CTSS, GMPR2, NEFL, TNFRSF21, PLXNB3, CXCL17, CLSTN3, MBL2, ITIH4, SERPINB8, CDH15, ST8SIA1, CD74, RBP1, SMTN, CD164L2, TNFRSF1A, IL17RA, RGMB, SPINT2, CXCL16, CST6, TNFSF10, AGT, CD38, EFNB2, ANG, TNFRSF19, PENK, SOD3, EGFLAM, ST3GAL1, SOD1, SUOX, YAP1, ANGPTL7, IGFBP6, FLT1, SPINK1, MITD1, TYRO3, SERPINB1, CKB, GOLM2, CDNF, SEMA3G, SYT1, P4HB, REG3A, FGF5, S100A4, GFER, MMP10, TNFSF8, NAGPA, MATN3, LIF, QPCT, DPT, SLITRK1, MME, ENPP5, PTPRS, DCTD, FKBP4, COLEC12, PAM, GZMB, NT5C, CRYZL1, NOTCH3, IFNGR2, EGFR, BNIP3L, SERPINA9, THBS2, C2, CPPED1, POMC, GSR, NENF, MST1, MXRA8, EFHD1, ANGPT1, C1QTNF1, CLPS, GALNT10, TFF2, CRLF1, RNF149, CA1, CDHR5, CCL2, ALCAM, MESD, CNPY4, NXPH3, MAPT, LRP11, REG1A, STX8, BMP4, TPK1, NDRG1, DNAJA4, COL5A1, SEMA6C, GNAS, IGSF8, LYZL2, HBEGF, ENG, NPTX2, MAG, TNR, TFF3, COL1A1, QDPR, LILRB2, L3HYPDH, CCL3, SPARCL1, AHSG, GGCT, DNAJB2, CFP, CTSD, TGM2, TREML2, DTD1, CHRDL1, ISLR2, FAP, MOG, GCNT1, ITGAM, ADIPOQ, EGLN1, SCARB2, REG1B, DCC, PILRA, GPC5, SMOC2, NUCB2, HRC, JAM3, STC2, PRSS27, SPINK6, ACE, IGF2R, CXCL8, CNTN3, RNASET2, GPNMB, GSN, PHOSPHO1, SCPEP1, CAPS, YWHAQ, MICB, EFNA4, FGF19, PALM, ATXN3, CEACAM21, RBKS, IGF1R, EPHA1, CD300C, CRYGD, TPSAB1, AREG, ACHE, LAIR1, ENTPD2, SCG3, CST3, EZR, ECM1, CLMP, SPON1, CYB5R2, KDR, C1S, ADAMTSL2, CD300LF, NFASC, B2M, GABARAP, CPVL, PTPRH, EIF4EBP1, RGMA, NCAN, CCL15, C1QTNF9, BOC, ATRN, TGFBR2, CD99L2, IL6ST, ENDOU, IDUA, DKK3, IGFBP3, TNFSF14, SERPINA4, VTI1A, MDH1, PDGFA, TFPI, RNASE1, ESM1, TMEM132A, FGF12, AMY2B, COL18A1, PSAP, HGF, SBSN, TNFRSF14, MEGF10, KLK10, TCN2, SERPINA7, TIE1, GRHPR, TXNDC5, DSCAM, LGMN, NTRK3, CALCB, ACYP1, APOA4, CXCL5, KLK6, CA4, ADAMTS13, CLEC3B, GPR37, LILRA5, PRND, COCH, GM2A, CCL8, NCAM2, IGFBP1, CD86, KYAT1, CCN4, FSHB, ADM, MSTN, VEGFB, SERPINE2, IDS, KLK8, B4GALT1, MERTK, APOD, MMP12, DPP7, MSMB, LAMP1, TIMP1, MMP7, CFH, UMOD, TFPI2, IMPA1, CTRB1, PGLYRP2, SNAP29, OMD, TIMP2, DNER, UNC5D, BSG, CDH1, PLXNA4, CES1, TOMM20, TGFBR1, CRTAC1, CHL1, EPHA4, C1R, MAMDC2, NPTN, IGDCC4, ACAN, PLA2G7, OBP2B, CPM, PRCP, ARSA, MARCO, MDGA1, NELL1, CD84, COL15A1, IL6, LPO, IL4R, AGRP, CSF1R, TNC, NLGN1, WFIKKN2, CGA, OCLN, FABP4, GNLY, CCN3, RELT, LRP1, ENPP6, PCSK9, DNAJA2, SERPINA6, PDIA3, CD300E, PTPRR, CHAD, C1QTNF5, TBCA, LEFTY2, S100A11, XCL1, LRRN1, HNMT, SIGLEC8, ULBP2, TIMD4, IL2RA, ADGRE2, TAFA5, ITIH1, C1orf56, C1QA, TYMP, MIF, CALB2, ABHD14B, NPTXR, AGRN, FABP3, PRG2, PLAT, LYPD3, TINAGL1, TGFBI, HTRA2, MMP3, SMPDL3A, C4BPB, FLT3LG, F11R, NPPC, FAM3C, LTA, NAAA, GFRA2, PROC, IL18R1, DKK4, PDGFRB, GPHA2, SEZ6L, LRFN2, CA11, APLP1, CTSF, CD27, DPP4, LAYN, KYNU, FSTL3, PLIN3, TXN, NADK, CCL14, ACY1, JAM2, ASAH2, TNFSF13B, BPIFB1, ERP44, CD59, MAN2B2, ANGPT2, SCARF2, SHBG, GLO1, STAB2, CLU, LY75, CTSZ, FCER2, CELA2A, CSTB, MSRA, CD79B, CRHBP, GSTP1, FUCA1, MCAM, TFF1, CILP, F3, DBI, FSTL1, BCL2, SHMT1, CD93, FAM3D, DNAJB6, CD5L, PTS, POLR2F, ANGPTL4, CLEC11A, IFNGR1, ADAM8, CPXM1, VSIR, CHGB, BRSK2, ADAM15, CCN5, TNFSF9, THY1, NHLRC3, GGT5, DNAJB14, PARK7, DSC2, LILRA6, SERPINB9, GLRX, GRP, PRDX1, SNAP25, GRN, NBL1, PLAUR, RSPO1, FST, LRPAP1, TF, PPP1R2, GFRA1, GSTT2B, PECAM1, LILRB5, BGN, TWF2, NCAM1, TNFRSF11B, FAS, TMEM106A, LMOD1, NOTCH1, LGALS4, TIMP3, ACVRL1

Column: media-2.xlsx-ST7-Unnamed_1
Genes (1064): CHAD, ADAMTS15, SELL, TNFRSF6B, TCN1, C1R, SNAP25, CD79B, ADIPOQ, PDCD6, ADGRE2, NCAM2, PDGFRB, HYAL1, CTSH, FOLR2, PILRA, APOA1, BLMH, SERPINA9, ATXN3, SCN2B, SIGLEC8, AOC3, JAM2, CCL18, SHBG, RNASE10, ENPP2, LGALS4, TNFRSF21, HSPG2, CPB2, PYDC1, KLK10, TIMD4, PIGR, TGM2, C2, TXN, SUOX, ENTPD6, HARS1, VWF, IGFBP2, EPHB4, MMP10, CCL22, CLEC3B, TNFRSF1B, KAZALD1, C5, DKK3, LGALS8, VTI1A, GSTA1, TPK1, TFF2, LCP1, EPHB6, SMOC2, ST8SIA1, CSPG4, PLXNA4, FGL1, DLG4, SERPING1, LGALS3, DAG1, DPP10, TAX1BP1, WFIKKN2, RELT, SNAP23, ERP44, CD248, CD300E, LMOD1, NID2, KLK6, TOMM20, SMPDL3A, PRSS27, SERPINE1, PEBP1, ADAMTS4, TYMP, CSTB, DSC2, GSTT2B, CD48, LACTB2, QSOX1, COL18A1, IGSF3, GALNT2, OSCAR, FKBP4, ST6GAL1, CXCL16, IL7R, PRG2, NPY, CNTNAP2, VSIG4, C1QL2, MANSC1, VWC2, PTPRS, CLU, GFRA3, CPE, POLR2F, CNTN5, GABARAP, SPON2, LEPR, AMY2A, SV2A, NUCB2, ULBP2, APEX1, C1RL, CSF2RA, RGMA, GPI, OSMR, SIRPA, APOM, LILRB2, APLP1, NECTIN2, QDPR, TFPI, SCARB2, SPART, HAVCR2, CPM, PRG3, CD69, NXPH3, LTA, GNLY, CPXM1, TMEM132A, SEMA4C, THOP1, CTSC, MZB1, WIF1, TNFRSF11B, CNTN1, CGA, BST1, HRC, YAP1, CCL23, CHL1, PVR, TFF1, CA2, MATN3, HSPB1, ST3GAL1, CRELD1, PI3, CSF1R, MET, ACY3, IL6, CRISP3, TIMP2, TNFSF8, SPON1, ATP5IF1, SERPINB1, F11R, NXPH1, CHIT1, FUT3, HS6ST1, EZR, REG4, CD93, GPC1, SEZ6L, CRH, HIP1R, WFDC2, ENO1, KLK8, KLKB1, ACP6, CLEC1A, CTSF, TXNRD1, KLK15, SBSN, EPHA2, ITGAM, ITIH1, CAPS, GOLM2, SERPINA4, EDA2R, TYRO3, SERPINB8, CD99L2, PPP1R2, CCL8, NECTIN4, ATOX1, NELL2, SMOC1, PECAM1, UROD, REG1B, CILP, ERBB4, EDIL3, CD83, PON1, LRP11, LRP1, RTN4R, GDF15, TWF2, F10, OBP2B, FABP4, HBEGF, DCN, VNN2, NCAM1, ENDOU, LILRA5, DSG2, EIF4EBP1, TXLNA, GSTP1, TGFBR3, MST1, TGFB2, CKMT1A, HSPA2, GAL, SORT1, FLT3LG, LRTM2, IGFBPL1, ITGB5, PTPRR, BPIFB1, TFPI2, CRYBB1, ANGPTL7, STC1, ENPP7, MSLN, GFER, GM2A, TGFB1, SERPINA1, PCBD1, EPS8L2, CD300LG, CKAP4, CEACAM21, SORCS2, LY6D, GCNT1, CXADR, GC, PPIB, ABL1, XG, CD74, PSME1, SERPINA12, PTP4A3, CRIP2, SPP1, CPQ, CA3, P4HB, ART3, PHOSPHO1, KIT, NPTX2, NBL1, CCN3, CKB, FLT1, NOTCH2, IL10RB, FIS1, DLL1, GAD1, GSN, GP1BA, RNASET2, FSTL3, CA1, TNFRSF13C, AMY1A, ASGR2, SERPINI2, CA4, EPHA10, DSG3, GZMA, FCAR, BTN2A1, TP53I3, EHBP1, CTSZ, SUMF2, MAN1A2, IL36R, TNFRSF14, COCH, DCTPP1, PROS1, KDR, HRG, SEMA3G, CGREF1, TNFRSF11A, SERPINC1, KYNU, CA11, L3HYPDH, LGALS9, MEGF10, SEMA4D, ADGRD1, PNLIPRP2, L1CAM, DBNL, PDIA3, MMP12, EFNA4, SLITRK1, COL28A1, LRPAP1, PSAP, APOF, PRND, DBI, MDGA1, SMPD1, IL34, TMEM106A, CCN4, HGF, LAIR1, CRLF1, ICAM1, TGFBR1, ITGB2, C1QTNF1, TGFBR2, SERPINA11, CCDC80, IL19, CCL19, MAPT, APOH, PDCD5, BTC, SIAE, PROC, PLXNB3, SPINT1, TBCA, DLK1, WFDC1, FUT8, CTSO, AGT, IGFBP7, VEGFD, STX8, S100A13, SEMA6C, QPCT, SFRP1, SFTPD, TIMP3, EPHA1, CHGA, CD300A, FLT3, FAM3D, CELA2A, SEZ6L2, GAS6, LAIR2, VSNL1, MYOC, CD300C, VASN, TNFRSF4, WFIKKN1, ERMAP, COL2A1, CPA2, PRKAR2A, SLITRK6, CD80, AGER, NCAN, SERPINA7, SOD3, ICAM2, CHGB, CNDP1, IL6R, GUSB, ITM2A, LIF, CTSD, SPOCK1, TNFRSF12A, CAPG, PENK, SNAP29, CCL2, SCARA5, ARSB, OMP, CPA1, FRZB, BRSK2, SORD, SOST, FAP, MARCO, BCAN, FGF12, LYPD3, CFHR4, AMY2B, CNTN4, CRHBP, CST3, TEK, PALM, IL17RB, RNASE6, PTH1R, PNLIP, MSRA, LAYN, CLPS, ADAM23, NPPC, NEO1, ENG, CPLX2, POMC, PTPRH, RNASE4, CCL14, EDAR, CST6, KITLG, GPHA2, ITIH5, IL17RA, OLR1, CCL16, FUCA1, ERBB3, STC2, MMP7, RSPO3, ASAH1, MMP1, DCTD, STAMBP, CBLN4, C7, TIMP1, HSPB6, COL6A3, CCL17, LGALS7, CST5, GALNT10, CD200, AHSG, MBL2, CLEC4M, CCL15, ISLR2, CCL3, CXCL17, ICOSLG, DKK4, SIRT2, GHRL, NRCAM, C1orf56, PGLYRP2, ACE, ACY1, FLRT2, KIRREL2, EFEMP1, MICB, FST, SLITRK2, GGH, IMPA1, FOLR1, IFNAR1, PLA2G1B, GRIK2, ANG, TNFSF10, GGT5, VCAM1, BMP6, DDAH1, FSTL1, VEGFC, IGLON5, CD14, NRP2, ANPEP, RARRES2, NDRG1, HYOU1, NT5E, ADA2, SIGLEC7, BST2, ECM1, FABP5, SYT1, MIA, HMOX2, SEMA7A, OMD, PDGFRA, IFNGR2, TRIAP1, ANXA4, PLAT, OXT, ST13, MSMB, LAMP1, ANGPT1, ADAM9, CNPY4, DKK1, VEGFA, THBS4, ITIH4, OCLN, IFNLR1, SPARC, APOC1, SERPINA3, PRTN3, CFHR5, INHBB, THY1, MSTN, PGF, TREML2, MITD1, IGF2R, OMG, IGFBP4, CES1, TPSAB1, MB, CX3CL1, CDNF, OGFR, FCGR3B, FABP1, ADAMTSL2, MAN2B2, HNMT, CFD, GFRA1, C4BPB, TNXB, PTGR1, LGMN, PCDH17, B2M, MESD, NUDT5, MAP2K1, GGCT, GPR37, IGFBP3, CETN3, NHLRC3, CD86, DRAXIN, DUT, CSF1, TF, CDH6, IL4R, BMPER, GRHPR, HMOX1, EDN1, POSTN, PDIA4, RWDD1, SNCG, NADK, TNFRSF1A, COQ7, COMP, GNAS, CYB5R2, CRTAC1, DDR1, MATN2, DPP6, SPINT2, CALY, PRCP, IL22, RBP1, JAM3, DNPH1, FGFBP3, DTD1, CLUL1, ARSA, ADGRG1, DSCAM, XCL1, PLAU, ADGRE5, A1BG, TACSTD2, LY9, IL15, CXCL8, RGMB, IGFBP1, PRDX1, CANT1, CTHRC1, SCLY, NIT2, BCL2, FGF19, LILRB1, GLA, LDLR, KLRB1, FCER2, TPP1, HGFAC, TIE1, TREM2, ACP5, NAAA, NOTCH3, DCC, BMP4, TNFRSF8, TNFRSF13B, TNFSF9, PLTP, MNDA, LPL, NOTCH1, CST7, CD8A, PCSK9, CHCHD10, TAFA5, FOLR3, FURIN, ENTPD2, APOA4, FGF23, ADGRB3, GRP, APP, GPC5, CHRDL2, TNFRSF9, CFHR2, PGA4, PIK3IP1, NT5C, NCR3LG1, SHMT1, CD274, CTSE, IL18R1, PLXNB2, STAB2, SERPINB9, CLSTN3, CD300LF, MERTK, SFRP4, ROBO2, MILR1, BTD, BNIP3L, CRISP2, ADM, CD5L, ADGRF5, MAG, NELL1, FKBP5, AREG, CD164L2, CDCP1, CXCL9, DNPEP, ADAM12, KLK4, DNAJA2, GFRA2, ROR1, CFP, EFHD1, SERPINF2, ERBB2, CD59, OGN, FLT4, SGSH, CASP3, LYZL2, SELP, SIGLEC5, COLEC12, PCOLCE, SERPINA6, CR1, MRC1, FAM20A, BOC, KRT18, LILRA2, CALB2, CTSS, CLSTN2, CFH, NRGN, GSR, SCN4B, ADAM8, GPNMB, SOD2, CXCL3, FXN, ACVRL1, CD38, PRSS2, CHRDL1, CFB, IL1RAP, CRKL, VEGFB, RET, CA12, HTRA2, MANF, ENO2, NPTN, C1S, DFFA, AFM, RETN, CXCL5, IL5RA, IL12B, LEFTY2, TNFRSF19, BSG, HEPH, CCL24, CPPED1, SIRPB1, DPT, HSPA1A, PLSCR3, ANGPTL4, APOE, PLA2G7, CTSV, IL18, C9, IL13RA1, CTRB1, AGRN, DNAJA4, SPACA5, PLAUR, ICAM3, NENF, FETUB, SOD1, FCN2, COL15A1, ADGRG2, IL1R1, PRTG, SERPINE2, NLGN1, CDHR5, EGFR, LECT2, REG1A, HS6ST2, AHCY, TNFSF14, DNAJB6, PPCDC, IL2RA, YWHAQ, DDC, GLRX, ADAMTS13, SCPEP1, CD58, SCARF1, CCL21, ANGPT2, KYAT1, IL6ST, NAGPA, CXCL11, KLK13, CRIM1, EPHA4, RNF149, CD27, MEPE, PTGDS, ROBO1, SERPIND1, IL17D, FAM3C, LILRA6, IDS, CTSB, CBLIF, GCHFR, LILRA3, BLVRB, CNTN2, LILRB4, ASAH2, IDUA, BGN, LGALS1, RNASE3, APOL1, CDON, F13B, CALB1, FGFR4, CEACAM16, TFF3, ENPP6, C1QTNF5, CRYZL1, F2, CD244, PCDH1, CCN2, FASLG, TNFSF12, KLK11, TXNDC5, IGSF8, MCAM, NRP1, METAP2, DNAJB2, CD109, RNASE1, FSHB, MMP8, CD177, TINAGL1, EGLN1, CD33, ASRGL1, ACYP1, CFC1, LCN2, DPP7, LY75, MDK, REG3A, CD22, PPP3R1, CREG1, CA9, COL3A1, KHK, PRSS8, DDT, IFNGR1, MYL3, FAS, VIT, PTS, UMOD, ITGA5, CLEC7A, SIGLEC1, PTN, CD163, VWA1, BCHE, SPINK6, CCN1, LRFN2, NDST1, LRIG1, DNM1, AGRP, CPVL, PLIN3, CCN5, SCG3, DPP4, GMPR2, IL18BP, CR2, C1QTNF9, FGFR2, MARS1, VWC2L, NSFL1C, MOG, NPTX1, GH1, GLO1, TNC, PDGFA, MME, SPINK2, IFNW1, APOD, PLXDC1, MYDGF, CD84, MYOM3, ACHE, VCAN, TNFSF13B, LAMA4, PCDH9, CACYBP, ADAM22, S100A11, TNFRSF10A, SAA4, FABP3, GZMB, CPB1, LPO, F11, PGLYRP1, BGLAP, PAM, F3, COL5A1, TNR, ANXA2, CD55, ENPP5, NTRK3, THBS2, ICAM5, CHI3L1, BTN3A2, MFGE8, MAMDC2, ABHD14B, ALDH1A1, EGFLAM, IGDCC4, PARK7, IL1R2, ANGPTL3, NEFL, SERPINF1, CRYGD, ATRN, PRL, MMP3, CTRC, RSPO1, CFI, LILRB5, C3, REN, GBP1, CNTN3, CALCB, ESM1, BCAM, PLPBP, S100A4, CD209, TNFRSF17, FABP2, ACAN, TNFRSF10B, IGF1R, B4GALT1, CD46, EFNA1, TLR3, NTRK2, WWP2, VTA1, RBKS, LCAT, SELPLG, MDH1, TIMP4, NPTXR, NFASC, LIFR, SMTN, ESAM, CLSTN1, CDH1, TMEM25, SIGLEC9, IGFBP6, PODXL2, STX1B, GFAP, CDH2, SPARCL1, DKKL1, APCS, MIF, TMPRSS5, SPINK1, FAM3B, TGFBI, CNP, GRN, UNC5D, ALCAM, FGF5

Column: media-2.xlsx-ST8-Supplementary_Table_8_Summary_statistics_of_DAPs_in_the_UK_Biobank_cohort_validation_cohort_in_plasma
Genes (1012): GC, ABHD14B, RSPO3, TIE1, PRG3, LILRB1, CHRDL2, REN, CA1, MMP3, CC2D1A, CR1, NIT2, ANGPTL7, CXCL17, FN1, CA12, KLK8, COL4A1, DNPH1, PON1, SIGLEC9, SERPINB1, RTBDN, VCAM1, LAIR2, BTN3A2, CLU, TNFSF13, PRND, IGSF3, SERPINE1, FASLG, SCARF1, NCAM2, DCBLD2, CCN3, C1S, FBLN2, NME3, SCARB2, CRIM1, HSPB6, CD59, ASGR2, SERPINB6, MARCO, MANF, NOTCH2, NEO1, LEPR, SERPINC1, DDT, PRTG, DLL1, PTPRS, FCN2, SYT1, ENPP5, SHBG, GFRA1, MMP8, PILRA, PTGR1, VEGFA, TNFRSF12A, NRP1, GPR37, RARRES2, TNFRSF11A, CREG1, ANG, EFEMP1, PI3, MELTF, CD80, CPQ, PLXDC2, SCARA5, HBEGF, VCAN, VNN2, SORCS2, DTX3, GH1, NOMO1, CD209, EPCAM, PHOSPHO1, NT5E, NUDT5, SIRT2, IFNGR1, IL5RA, TPSAB1, CRIP2, TGFA, FLT1, C9, XPNPEP2, SHISA5, LCP1, ADAM15, IFNGR2, CDH6, DCN, SERPINA12, SCG3, SELP, SEPTIN8, SPON2, KLK13, ENTPD6, LRIG1, BCAN, CD55, CHIT1, HARS1, ALDH1A1, CD276, CLEC14A, MMP10, NELL2, LRTM2, SMOC1, TNXB, IL36R, PTPRZ1, PRSS27, GSTA1, SOD2, SIRPB1, CCN5, IFNLR1, VTA1, HSPG2, ADM, PODXL2, FLT3LG, GUSB, GGCT, PLPBP, AGRN, TNFSF13B, TNFRSF13C, SUOX, LYPD3, S100A4, CD300LF, SOD3, NUDC, WIF1, ITM2A, MATN2, TINAGL1, DDC, TIMD4, LDLR, KYAT1, CPPED1, ISLR2, PDCD6, GFRA3, ROBO1, GZMA, CHGA, ACY1, TNFSF12, PDLIM7, CPVL, LGALS8, HIP1R, FRZB, CD274, ANPEP, TAFA5, OLR1, TGFBR2, RTN4R, EZR, TNFRSF1B, APOA4, IL17RB, DSG3, WFDC2, SHMT1, IL19, FUCA1, APOF, SMTN, TFPI, CST5, SERPIND1, TXNDC5, CPXM1, CNTN1, MCAM, BCL2L11, CXCL8, GLRX, LRPAP1, FAM20A, VASN, ATP5IF1, PROS1, CFI, TACSTD2, UMOD, TWF2, TFF2, CCL17, CNTN5, GDF15, CNDP1, KAZALD1, MRC1, TRIAP1, RETN, CD46, SCGB1A1, PSME1, CLSTN1, GCNT1, PDGFRA, LHPP, CD8A, SEZ6L, VSNL1, CD84, ACVRL1, LY75, BST1, TNFRSF4, ST3GAL1, SORT1, OXT, CA3, MNDA, SLITRK2, MYOC, ADAM8, NADK, KLK1, YAP1, IGFBP7, LILRB4, VWF, RBFOX3, GFAP, IL18, CRKL, PTGDS, CXCL16, COL1A1, PLA2G7, PTPRR, TNFRSF11B, BST2, EDA2R, PEAR1, CRLF1, EDIL3, CKB, CXCL11, KLRB1, CBLN4, FOLR2, MEGF10, IL15, GAL, DNAJA2, TIMP4, IL4R, CXCL1, OCLN, SFTPD, DBNL, NRCAM, F3, C4BPB, SPINK1, CD109, TNFRSF1A, CD74, RNASE3, KLK11, CLEC1A, SOD1, FGL1, PLXNB2, CRISP2, CSF2RA, ADGRE2, LEFTY2, SERPINB8, EFNA4, CILP, PRSS2, CEACAM1, LAIR1, PIGR, TAX1BP1, VWC2L, PLTP, NECTIN2, LILRB5, ANGPTL4, FGFR2, TGFB1, ADAMTS8, ADAM23, CTSC, MYH9, CEACAM21, CTSO, LTA, HNMT, CLEC7A, TNFRSF10C, EPS8L2, OGN, PLSCR3, SEMA4D, CDH1, TGFBI, PLXNB3, VEGFD, TNFRSF10A, CES1, FAP, IGF1R, CAPS, CFHR4, NPPC, CLMP, SIGLEC10, FABP1, BOC, WWP2, TIMP1, LGALS1, TNFRSF21, STAB2, ROR1, VWC2, GPNMB, METAP2, ADGRG2, CCL23, WFDC12, EFNA1, DPP4, KIT, CD244, CD99L2, SERPINA6, ERBB3, QDPR, DKK1, PI16, TCTN3, CDH5, PTN, IGFBP6, SPON1, TNFSF10, PCDH1, SFRP1, FGFBP3, NCAN, WFIKKN1, ANGPTL1, RWDD1, GLB1, CD99, TXNDC15, SPP1, CCL14, FURIN, TIMP2, GPC1, IL1RAP, RGMA, BMP4, FABP5, MOG, PTS, GGACT, ENO2, ADAMTSL5, F11R, ENTPD2, CALB1, LILRB2, SNX9, ENG, ULBP2, FLT4, DNAJA4, DSC2, CD27, ERP44, FLRT2, CSF1, RGMB, CLPS, DPP7, IDS, CDH2, PVR, APOA1, BSG, SIRPA, MSLN, NPTX2, PTH1R, CDCP1, ICAM5, SOST, FSTL3, CPB2, IL1RN, NBL1, FXN, CA11, CD248, APEX1, AGRP, NOS1, ADAM22, C1QA, MMP1, FGFBP2, PLAU, CPA2, NAAA, IGDCC4, IDUA, CHL1, GFER, DPP10, NPY, CSPG4, ANGPTL3, IL17RA, ERBB2, PNLIP, CTSF, PARK7, CST3, CLUL1, ADGRB3, POSTN, A1BG, TGFBR3, SUMF2, SEMA4C, ITGAM, TYMP, TFRC, CTSZ, CCL22, PRKAR2A, MME, ATRN, BGLAP, CX3CL1, TNR, PPIB, FCER2, TNFSF14, ACAN, FAM3C, CTSV, CXCL10, FABP3, PALM2AKAP2, GOT1, FAS, APOM, SCRG1, COL15A1, CD163, EFHD1, DNMBP, CFC1, EPHB6, SMPD1, VGF, L1CAM, CCL3, TMEM25, IGFBPL1, CCN4, ATOX1, C1RL, IL6, MCFD2, ICAM3, APOL1, CA14, EDAR, GGT1, CNTN2, IL13RA1, IL1R1, CLSTN2, KITLG, CELA3A, CCL24, BPIFB2, F12, CST7, PRELP, NRP2, DNM3, SCGB3A2, SCAMP3, SUSD2, BCAM, PPP3R1, BTN2A1, EGFR, CHGB, VIT, DFFA, PLIN3, ADGRE5, EGLN1, LTBP3, PCDH17, EIF4EBP1, GSN, THOP1, LPO, SIGLEC7, NID2, COMP, FGF19, AXL, IL10RB, ROBO2, TLR3, KLK4, CD69, SIAE, KIAA0319, CA4, PDGFA, MIA, MESD, CTRC, PPP1R2, TGM2, FLT3, MIF, BTC, NPTXR, LAMA4, TXLNA, PLAT, ACP6, PGF, HYOU1, RELT, CD48, OSCAR, NDRG1, CDHR5, TMSB10, IGFBP4, TYRO3, AMY2B, CNTN4, PRL, OGFR, XG, NID1, CCL18, MSMB, CHI3L1, SCG2, FUT8, DPP6, SDC1, GPC5, STC2, CELA2A, TXNRD1, ADA, TGOLN2, PRCP, CD58, NTRK3, B4GALT1, PAG1, CDH3, GLO1, AHSG, EGFL7, L3HYPDH, ITGB1, TNFSF8, PGA4, GPI, CD22, GFRA2, CPA1, DNER, FGF5, CTSL, ADA2, TNFRSF13B, QPCT, CD40, LY6D, CXADR, LBR, LAMP2, THBS2, VEGFC, VSIG4, CGA, RSPO1, DNPEP, CD302, DDAH1, NECTIN4, S100A11, PIK3IP1, RET, PCSK9, GGT5, REG1B, CHRDL1, KLK10, AGER, SPOCK1, LGALS9, EPHA1, MMP12, TF, TREM2, SSC5D, CRH, IL2RA, CANT1, ARSB, FIS1, HMOX1, KYNU, LGALS3, SCARF2, MDK, LY9, REG4, PECAM1, DDR1, ANGPTL2, CXCL9, SPARC, LRRN1, CLSTN3, ACP5, SPINT1, PROC, CAPG, LACTB2, GNLY, IGFBP2, MSRA, CASP3, APOC1, SNAP29, CCL16, CDNF, TMPRSS5, SEZ6L2, MATN3, LILRA6, THBD, NXPH1, WFIKKN2, PTPRN2, PDGFRB, TNFRSF14, BGN, SPINK6, CD160, CALCA, IL18BP, BMP6, TNFRSF6B, COL18A1, APOH, HSPA1A, CPM, EPHA2, GZMB, CTRB1, IL6ST, CTSB, MFGE8, ADIPOQ, CA9, MEPE, LAYN, TFPI2, FABP2, SMOC2, CD300E, CNTN3, LCN2, PEPD, ITIH4, STX8, POLR2F, COL6A3, CKAP4, FOLR3, CDH15, CST6, FKBP4, CTHRC1, PVALB, CD177, LIFR, CRYGD, AHCY, AOC3, LECT2, GALNT2, REG3A, MZB1, MEGF9, NELL1, GLOD4, SORD, CCN1, EPHB4, BPIFB1, GUCA2A, PAMR1, BTD, ASAH2, GALNT7, C2, PTPRB, AFM, GRN, AMY2A, NUCB2, NPTN, FCGR2A, DLK1, SERPING1, RBKS, TPP1, TNC, FST, SCLY, ESAM, ABL1, CXCL5, HTRA2, MET, APLP1, FABP4, CD79B, PON3, OMG, CBLIF, PLA2G15, SMPDL3A, VWA1, NFASC, CLEC11A, B4GAT1, LGALS4, PRDX1, ITGB2, FAM3B, LGMN, AREG, FKBP5, PPCDC, P4HB, IL12B, TCN2, HSPB1, CDA, CIAPIN1, CRTAC1, SERPINA9, OSMR, HEPH, DBI, CHCHD10, IMPA1, SEMA3F, CD300C, CPXM2, PDCD5, KLK6, FCGR3B, CTSH, THY1, SERPINB9, CRELD2, CCL2, NTRK2, HAVCR2, ITGBL1, LCAT, CD164, NEFL, SEMA7A, ICAM2, DKK4, LTBP2, ITGB5, NOTCH3, REG1A, KDR, ICOSLG, PGLYRP1, GAS6, LILRA2, APOE, CD83, APP, CRYBB1, ICAM1, ST6GAL1, CD14, GOLM2, ANGPT1, HGF, TREML2, NSFL1C, GGH, CDON, LRP11, DRAXIN, CD1C, CLEC5A, ADGRF5, CCL4, SIGLEC1, GALNT10, CFP, SPINT2, ADAMTS13, MERTK, F2R, ACTA2, TOMM20, HYAL1, ATXN3, IGFBP1, DCTPP1, GRHPR, DPT, XCL1, PRTN3, COLEC12, IL6R, PLA2G1B, F10, FETUB, NRGN, EHBP1, NOTCH1, NCAM1, GSTT2B, IL18R1, EGF, BLVRB, THBS4, OBP2B, C1QTNF1, SIGLEC5, SELPLG, GHRL, GP1BA, COCH, TFF1, CLEC4M, IL1R2, SELL, CNPY4, SNCG, ANXA4, CCN2, MAN2B2, LMOD1, LTBR, ADAMTSL2, AGT, DKKL1, IL17D, CRHBP, CCL21, LILRA5, MILR1, TNFRSF19, VNN1, SLITRK6, ELN, CCDC80, ENO1, CSTB, MDGA1, CEACAM6, WARS1, VSIR, ANXA3, CD93, TALDO1, CD300LG, STC1, LRP1, MSR1, CNTNAP2, ARSA, SDC4, FOLR1, CA2, NT5C, ESM1, CD200, KLRD1, TPK1, ANGPT2, TNFRSF8, SIGLEC6, TNFRSF10B, FCAR, PLAUR, JAM2, ART3, PILRB, STAMBP, TFF3, DSG2, NPDC1, ITGA5, MSTN, BLMH, ENPP7, CXCL3, PLXDC1, PKD1, IGF2R, PAM, MYDGF, ALCAM, DKK3, ADAMTS15, CPE, PTPRF, SPRY2, INPP1, DAG1, CR2, PRAP1, SPARCL1, CCL15, TEK, OMD, CD33, TIMP3, NCS1, MANSC1, PEBP1, KIRREL2, DBH, PLXNA4, SNAP23, LPL, CPB1, MAMDC2, ADGRG1, RNASET2, MMP7, CD5, CCL8, CSF1R, PNLIPRP2, CTSD, IL7R, CCL19, HS6ST1, FGF23, ERBB4, KRT18, HMOX2, IGSF8, NPTX1, IGFBP3, ENPP2, CD38, CTSS, CGREF1, TNN, MITD1, SERPINA11, PRSS8, TNFRSF9, MB, PRG2, C1R
